Paper: PMC5790461
Source: Rummagene, which extracts columns of genes from supplementary tables. Genes are given as human symbols even where the study used another organism, and not in the table's order.

Column: oncotarget-09-3254-s002.xls-0-network-Supplementary_Dataset_1_Relationships_of_drugs_and_sensitivity_genes_in_DSGN
Caption: of 1238 nodes (1057 sensitivity genes and 181 drugs) and 1646 edges (Figure 1; **Supplementary Dataset 1**)
Genes (914): RHOXF2B SLC38A1 TRAP1 GIPC1 CNTN5 POLR1D SH2D4A MRPS2 GABRG1 SIGLEC10 RPS6 ELOVL1 SGCD GDPD5 FGR NRP1 MLC1 ACP5 ADGRE2 MYO1F FMO1 HEXB HEMGN TGFBR3 AADACL4 SLC12A3 SAMD14 MAP1LC3C TMEM161B PVRIG MLANA TARP CD3G LTB UBE2N TMEM130 SPATA4 RPUSD4 TMBIM1 FA2H TBC1D8 PCP4L1 SGCE MOG SNTN MST1R FABP4 TDRP EIF4A2 AMOTL2 RAI14 IKZF1 TMEM132E RNASE6 ZFP42 SPI1 PTGDR2 CD72 POLR3B CAV1 LAMC2 TP63 SLC39A3 SERPINB10 KLF1 MRC1 SPSB1 SHOC1 PLA1A AZU1 FLVCR1 CXCL10 RORC CD69 TPST2 TRAT1 TRAF1 SLC26A4 SNX20 PRRT4 ABCB1 MAOA B3GAT2 CD1B POLR1H TRPM2 ECH1 GATA3 VSIR STARD8 PSG1 ITGAL ABCC9 PTPN7 KIAA1755 YBX3 CFP KBTBD8 CLEC12A NUP210L FERMT3 PUS3 PKD1L1 FGD3 EPHX1 ALOX15 MYLK GAPT MYOM2 ZDHHC17 HCK NIBAN3 TMEM119 S100A10 MS4A3 CLC FCHO1 SLFN11 SIX3 OGFOD2 CCL11 GIMAP1 LUC7L3 WDR46 IL26 RFESD ABCG1 FCER2 GIMAP7 CTRB2 TYROBP ITGA4 GTF2E2 MIA EDNRB ZP1 PARVG SPN NDST3 GSN TNFRSF14 AP1M2 C5AR2 SHPRH PSMB10 APLF FKBP5 GRIP2 KCNA3 NUP160 ITK ARSI DERL3 TSPAN6 TYR MCAT NUAK1 ZBP1 WDFY4 ARHGAP22 TFPI FLNC PPME1 TRMT2A HSD17B13 ADAMTS12 UGT2B10 IRX6 ICAM4 DMRT1 RGL4 SOX10 FN1 P2RX1 LCT EXOSC2 UBASH3A MYO1G TLR10 MISP LAIR1 ARHGEF39 MPO AMIGO2 SLA CD9 TRAF3IP3 LIN7A PLA2G10 ARHGAP30 EP400 NFAM1 FANK1 CCDC198 IL12RB1 PPP1R16B RHOV LMNA KRTAP4-9 TTC16 RGPD3 RAB37 CD1A CCL3 LMO2 MINAR2 ARHGEF28 RAB5B MEDAG IGFL1 SPRR2D UTRN LELP1 SHTN1 OTOGL CYGB CNNM4 SUSD3 PRF1 PSTPIP1 DENND1C JRK WAS STK26 EVL GPC3 PTPRCAP NKG7 FOXO4 TASL PRSS33 CTSG ADAMTSL1 GRIA2 CCND1 AXL DCT MCEMP1 SELENOT VCL ANXA3 DHRS2 TAGAP STON1-GTF2A1L CD86 GRAMD2B ACO2 CSNK2B RNF128 RNF138 IL2RG MCEE PF4V1 MMP8 SLC4A10 SLC37A1 PVALB ZNF154 LAMA5 MT1G CRH TSPAN7 HCST INTS10 PTGR3 PRPF38B GRIN3A ENAM PRKCB TBC1D17 BFAR CD4 KCNJ2 BCL11B CAMKK2 SUCNR1 RPL27A PDE1B LYNX1 HIC2 CCR4 PDE6C LBP ALPP FAM78A CHL1 ZBTB42 CALCR CYSLTR1 RGS9 ANGPTL6 S100A11 KLHL6 COL5A2 TMEM229B ADA2 LRRC26 C1QBP ZNF112 CPN1 ADGRE1 ZNF8 FBXO7 CHGA VAMP3 TAF15 MARS2 SPP2 HLA-DQA1 GRIK3 CCR2 ZNF263 UNC80 PCBP3 ICOS GFI1 IL16 MGAT4B MS4A6A GIMAP2 ATP8A2 TDRD5 ZPLD1 TFDP2 UEVLD PRG2 CD80 NDUFS3 KLHL4 SNRPF CD7 ATP6V0D2 TFR2 EGFR CYP4F22 ATP2A3 CD52 UHRF1 GLB1L3 NCKAP1L CPXM1 ELANE PTPRC DCN CHST9 RTL8B POU1F1 ARHGEF6 XPNPEP2 GPNMB HBZ MAGEA9 MYL5 AQP9 RUSC2 WNT4 NGFR POSTN GEM CYP2S1 FTH1 MYB ARHGAP4 EAPP SIT1 ING3 KRT7 TAL1 RFX6 CH25H RAD51C TIMD4 RSL24D1 GNA15 RBM47 DCAF4L2 ZNF598 CORO1A PIK3R5 KIAA1586 APOL4 SLC43A3 AIF1 TMEM131L TLR9 CCDC39 ICAM3 N4BP2L1 LEFTY1 SAMSN1 RPS2 DNAJC14 SOCS3 GRIA3 PIK3R6 PRAC1 GIMAP5 ACTN1 TSC22D1 CD53 MRM2 FAM149A PUS1 LY9 BIRC7 CHI3L2 PPP1R9A CTTN KIZ CD1E H2BC3 SSTR3 MMP24 QPCT COMMD3 CD300A TRAF3IP2 GAS1 P2RY10 WDR4 FNBP1L PTGDR SLC45A2 LOXL2 SCG5 ZKSCAN8 PLCD3 KCNJ3 FARP2 NCR1 CYBB SLC32A1 VSTM4 ASAP2 ATP5F1B SLITRK4 FGL2 DAAM2 FHL2 PPP1R27 CD1D GPR183 DHX37 POU2AF1 ARHGAP15 AQP3 KCNH2 CRYBB1 SH3TC2 ZNF559 DDX55 KLHL5 PDE6A LEO1 SLC17A3 METTL16 SH2D3C S100B BRIX1 TJP3 LPP LYL1 GZMB NR1H4 TMEM229A LSP1 GPR37L1 KLF8 RAG1 DNAH8 CXorf65 S100A1 LZTFL1 SLC6A12 HIPK2 SAMD8 ACP3 VEGFC C19orf33 TSHB COL6A2 MAP3K14 NHS IRX3 IFNG OSM RASGRP2 CAST SEZ6L GCC1 SPTA1 BAIAP2L1 NUDT17 PLPP2 MET RCSD1 BCL2 VCAM1 SELL DDX23 PRPF19 FPR1 SLC7A11 SLC22A16 FES CLPX TMPRSS11D DEFB136 ZNF445 AHSG PSMA8 RNASE2 ARL11 TUBB1 CLDN1 DLEU7 OGFRL1 LIMD2 ARHGAP40 NCKAP1 TNFRSF10B SMIM14 NPBWR1 TRMT10C MPHOSPH9 EFNA5 FLNB CLCF1 OLFML1 KLF3 FMNL1 TESPA1 FAM209B CCR9 CD28 SIGLEC12 MRPL39 TLNRD1 CCDC170 PDLIM5 SF3A3 USP2 RERGL GIMAP6 H4C3 STAP1 LAX1 CAPN3 CMTM4 ZAP70 LPO CLEC4E SLC18A2 CSF1 GAPDHS ITGA9 SLA2 MBD6 ARL17A CTNNA1 SV2B ESR1 TBC1D10C CARD14 TIMCC PLD4 ITGB1 GPD1 ARL4A DOK2 MICAL2 NKX2-5 KDELR1 CD8A MAP7 ADAMTS16 RUNDC3B PJVK SELENOH NME8 CLEC5A SLC47A2 RHAG PIK3CG PRTN3 SLC7A3 NDUFAF2 FAM89A PRKAG3 FRMD4B CNKSR3 PRAM1 FLT3 PNMA3 GON7 LASP1 APP ARHGAP9 HCFC1R1 MIS18A CTNND1 NHSL3 DOCK2 LST1 PLCB2 AGRN HBG2 MS4A1 INSYN1 TDRD7 TEX14 NTHL1 RXFP1 GRAP CCDC190 KCNG2 RPL23A ASAH2B SERPINB3 ADA CLDN22 EPX NLRC3 ARL5A RDH8 TLR3 GPRC5A KANK1 GYPA GLIS2 KRT1 CDH16 CA3 CYBC1 LGALSL SVOP SOAT2 FOSL2 PRKAR2A LAPTM5 PPIC DHCR24 CEP170B CLEC2L SPNS3 KCNV2 H2BC17 ANO3 CCR7 CNN3 UMODL1 KCNK17 DLAT IL10RA LCP1 SLC17A1 DNTT DIXDC1 XKR3 CHRD SLC25A11 TOMM70 LCP2 GOLGA7B SCN7A C9 DNAI7 REPIN1 CYTH4 ATP13A2 NXF3 HSF5 PSD4 PDZK1IP1 NCF4 TMEM106B SLC24A5 ALDH3B2 KIF17 RASA4 RGMA ZNF106 SPATA18 HAVCR1 SPAG1 LGALS12 CD5 CST4 IGSF10 NLRP11 ST6GALNAC3 CYP2C9 SMPD3 CHI3L1 ABCB9 CD2 GNA11 PACSIN1 REG4 CSF2RB TNS1 CRLF3 LY86 CYP27A1 CALHM6 CX3CR1 HJV UPRT CD38 LILRA2 ITGB7 TRPC6 GPRC5D NEFM TJP1 IDH3A RBPMS COX7C SYN1 BTK RHOH CD8B GFI1B CD247 ADAMTSL3 CRISP3 PMPCA GRAP2 AGMO CCN1 RASAL3 HNRNPF CD300LF ZNF841 CD93 EPM2A RPL21 GCLC CEBPE PTPN22 ITGBL1 LAGE3 TFEC EPB41L1 HNRNPLL ANXA8L1 TMSB4X CRIM1 GRIP1 SLC5A10 RRAS MZB1 TMIGD2 OGDHL GPR174 TGFB2 SCML4 RAG2 C10orf90 DNAJB1 FAM167B CD37 RASSF3 SLAMF6 C14orf39 MYBPH MYO1C TRPM1 PECAM1 RIC3 EMCN CHST3 MAMLD1 C12orf76 NBEAL1 C12orf43 SDCBP IKZF3 XPOT KIR2DS4 IL17F CD3E SLC10A3 STC1 CD3D KDM2B IL18RAP GEMIN4 SKAP1 SIPA1L3 ADAM33 TNFRSF8 LEFTY2 ACTN3 CARMIL2 GP6 ULBP3 PYHIN1 KIRREL2 MBLAC2 NSL1 CAMKV ASXL3 BLK DNASE2B HEY1 SAAL1 BABAM2 CCDC69 ITGA3 TNFRSF13B SH2D1A OGN TSHZ2 FPR2 HEPHL1 ST8SIA4 GJB1 CR1L DERA RXRG MAPK6 LIF C18orf63 SLC6A14 GLT8D2 CATSPER1 RAD51D COL5A1 BASP1 NTMT2 LRP6 CXCL9 SLC35F3 MFNG PDZD2 INAVA VNN2 EAF2 ACAP1 CXCR2 SRXN1 FZD2 CSNK1G3 CD79A KIR3DL2 ATP5F1A NPM3 TOGARAM2 NTRK1 HCLS1 JCHAIN RGS18 FMN1 KIF21B TRIM55 PPFIA4 SEMA6D KRT14 TIPE2 PLIN5 SASH3 FILIP1 MYOCD IGF2BP2 SLIT1 TMEM184B EPHB6 RGS22 STMN1 C3orf49 FAM20C FCAR UBA52 ARPP21 TNFRSF17 DPP10 MRM3 NOB1 RBKS TADA1 SLC6A16 JUP S1PR4 CTSW IGSF11 SORD CEMIP2 DSCAM SELPLG AMER2 PELP1 TRPC4 CD1C RAB33A IGLL1 NDUFA5 TUBA1B IGK MRPL46 GCG KRT73 S100A9 CEP112 FANCL ST8SIA1 CD6 SOCS1 PAICS CCDC81 C9orf78 GIMAP4 ALB GPSM3
